Source: Rummagene, which extracts columns of genes from supplementary tables. Genes are given as human symbols even where the study used another organism, and not in the table's order.

Genes (10): SFRP1, HOXA5, SST, CYP4B1, ID4, SLC7A11, GJB1, CLDN10, LYPD1, BBOX1
Column: 12672_2024_Article_1489.nxml-Table_3-Id

Paper: PMC11519262
